Paper: PMC10314864
Gene lists read by software from the paper's tables and supplementary files (Rummagene). Names were converted to human gene symbols, whatever the organism studied; row order is not kept.

Column: 432_2022_4262_MOESM9_ESM.docx-0-Suppl_Table_4_Non-synonymous_sequenced_mutations_and_corresponding_genomic_and_population_information_2; 432_2022_4262_MOESM10_ESM.docx-0-Suppl_Table_5_dbSNP_ID_found_in_data_analysis_1
Caption: Supplementary file9 (DOCX 23 KB)
Genes (8): EGFR, KIT, ERBB2, ALK, TP53, KRAS, PIK3CA, ESR1

Column: 432_2022_4262_MOESM7_ESM.docx-0-Suppl_Table_2_Positive_expression_of_investigated_proteins_by_IHC_in_bladder_cancer
Caption: Supplementary file7 (DOCX 14 KB)
Genes (8): CD163, FOXP3, CD8A, CD68, CD274, PPARA, CD4, IMP3
